Source: Rummagene, which extracts columns of genes from supplementary tables. Genes are given as human symbols even where the study used another organism, and not in the table's order.

Genes (804): HCLS1, ISG15, IGLL5, ITIH5, SLC26A3, MT1X, ID1, APBB1IP, RPL35, SELENOP, MXI1, PPP1R14A, FYN, GZMK, ITGA5, CCN1, ATP1B1, CD44, CCDC102B, HLA-DPB1, PMP22, STK17B, LIMS2, RTL8C, EDNRB, TAGAP, MS4A1, CD3G, SCARB2, FXYD5, LMCD1, NDN, MYLK, BTG2, LIMA1, PARVA, AGT, SERPINE2, GUCA2B, ANGPT2, SERPING1, PTP4A3, GPR65, TINAGL1, PLAT, FAM114A1, RPL27A, CEACAM7, PLPP1, PODXL, GJA4, YAP1, ECE1, TNFRSF1A, MYO1C, FOXF1, MARCKS, ODC1, ALDH1A3, RBP1, LTB, UCP2, FLNB, RARRES2, SMAP2, ITGA1, COL3A1, CRIP2, ZFHX3, IGFBP4, ADGRF5, ANXA5, CLCA4, THBS1, GUCA2A, PTK2, NID1, HEPH, VCAN, CEBPD, RPL32, HMGB2, CPE, CLDN5, RPS10, MZB1, LAMA3, ZFP36L2, EFHD1, HSP90AA1, TSPAN4, MRC2, PTPRC, ITGA7, COL6A1, PDGFRA, CD248, MYL9, RAMP2, HSPA8, IL2RB, HCST, TMEM54, COL1A2, IGFBP6, FBLN1, GPSM3, C3, RPS27, C1QTNF1, COL18A1, GOLM1, LAMB3, CA1, AEBP1, GJA1, HSPD1, HSP90AB1, PLOD2, ROCK2, YPEL5, NR4A3, CNN3, SELENOM, SERPINE1, TSC22D1, DKK3, JUND, TGFB1I1, DPYSL3, CD63, HES4, PTMS, CGN, GZMA, CD79A, C1S, BMP4, HLA-DRB5, PLIN3, RAC1, DSG2, PLEK, MYH14, LAMA4, PLEC, CD9, TRIP6, MMP11, LOXL2, SDCBP2, CCR6, CORO1A, IL6ST, HSPB6, CAVIN2, STK17A, VWA1, CALCRL, COL17A1, FLNA, SLA, PLXNB2, CCN2, CYRIB, PLN, ITM2C, SMTN, ID4, SLC6A8, FMNL1, PDLIM7, FXYD3, REL, ASPN, ITGAV, RPL18A, PRDX6, LAMB1, CAV1, RND3, CKS2, PDGFA, DDR2, NRP1, CAPN2, LCP1, BCAS2, SELENOW, H2AZ1, RHOC, FSTL1, ADIRF, BSG, CNN1, PDE4B, RFK, PI3, RPSA, PDPN, TSPAN1, DHRS9, TMPRSS2, HLA-DQB1, STK4, GEM, PLAU, NR4A2, RAB34, MVP, ETNK1, MGP, CXCL14, CST7, SERINC2, PCDH17, CCL4, TSC22D3, PDE9A, RPS3, UBE2S, IKZF3, CCDC3, CCDC68, ARHGDIB, KRT18, IFNG, CD93, CDH17, RASGRP1, MYH9, PPIC, GNG11, SVIL, ILK, TSPAN8, IKZF1, ITPRID2, EPAS1, DES, YBX3, DLC1, ANPEP, FBN1, RAI14, CXCR4, CD247, SH3PXD2A, ANXA4, TCIM, FSTL3, PTGDS, MTUS1, TNFRSF4, CEACAM1, RHOB, CREM, ICOS, CD48, TGFBR2, POU2F2, CD81, CCR7, PLAC8, SPOCK2, ACTN1, PMAIP1, KLF9, TGFBI, BEX3, TMEM176A, CTNND1, RBMS3, FRY, AQP1, DUOX2, ITM2A, WAS, TCEAL9, POSTN, PIM2, SPON2, SPARCL1, SARAF, AIF1, EMP1, ZEB1, NKG7, LPP, FCGR3A, LGALS3BP, TNF, MGST3, HLA-DRA, IL1B, GZMB, GNG12, SERPINB9, PPP1R12B, RPL21, MT1M, HSPG2, SAMSN1, CD8A, PDE3A, APP, TNFRSF12A, RAB31, ADAMTS9, TIMP3, FXYD1, TENT5C, CLMP, TPM4, SFRP2, MYL12B, SOX18, HSPE1, RPS3A, SPTBN1, WFDC1, DUSP4, H1-2, LAMC1, AKAP12, ELF1, COXFA4L2, DNAJB1, WIPF1, COL14A1, EDIL3, HERPUD1, RPS29, TSPAN3, LGALS1, S100A8, MUC13, LHFPL6, SLC7A2, ACTG1, S100A6, SELENOK, GTF2B, ITGB1, DOCK8, ALOX5AP, TUBA4A, CD2, EID1, ZBTB20, WWTR1, ACTB, TPM2, GUCY1A1, RHOH, EEF1B2, THY1, FERMT2, KRT8, MT1E, FN1, PXDN, COL5A2, PKIB, ZC3HAV1, VCL, DSTN, ARHGEF17, CDH5, GGT5, HLA-DMB, RPL28, IGFBP5, APOL1, CKB, SNCG, TMBIM1, CDHR5, AQP8, LSP1, CELF2, LAMC2, RPS21, ENAH, ACTN4, SDC2, COL5A1, ANXA11, CYGB, S100A13, FNBP1, DNAJA1, HEG1, HYAL2, CCL2, RGS1, NUAK1, IGFBP3, WTIP, SELE, EPCAM, PDK4, PTCH1, TMEM47, TFF1, C1R, TMEM176B, HES1, VGLL4, VIM, TNFAIP8, FKBP11, RPS15A, SLCO2A1, CEACAM6, RPS27A, CAVIN1, CFH, AOPEP, TPM1, ID3, ISLR, PDCD6IP, RPS5, MGLL, SYNPO2, NPTN, HK2, XDH, CYB5R3, TJP1, CDHR2, CDKN2B, CFDP1, ZNF331, MT2A, IFI27, VAPA, ANTXR1, PDE5A, RGS2, EFNA1, RRAS, SMPDL3A, SYNPO, COL11A1, PMEPA1, VASN, ENG, FAM20C, PHGR1, RTN4, DUOXA2, NOTCH3, CA4, NR2F1, SOD3, CD177, C1orf21, HLA-DRB1, SMIM22, RPL19, CTNNA1, PRSS8, PLXDC1, PTPN22, TMSB4X, DST, NCKAP1, EBF1, HTRA1, CD52, MAP1B, IGFBP7, SPINT1, TGM2, CDC50A, ITGB2, SLC4A4, LAMB2, HSPB1, MYOF, CRYAB, NHERF2, CYBA, GPRC5A, ANXA2, FARP1, SULF1, EMILIN1, CNOT6L, PALLD, RASSF5, DCN, CD74, TNFRSF17, TCF7L2, FGF7, PARM1, RUNX1T1, RPS14, TNFRSF1B, UGCG, MMP1, PRDM1, ADM, CLDN4, RPS12, GPRIN3, ADGRA2, RPS2, FKBP10, AOC3, ICAM3, WASL, LTBP4, PLAC9, SFN, AXL, NUPR1, BTG1, EMP2, CD69, PDGFRB, CCL3, SGCB, S100A16, LIPH, CKLF, ECM1, EHD2, CTSK, NUCLEOLIN, KANK2, PIGR, NR2F2, IL7R, CDH11, ITGB5, JAML, SLIT3, RAMP1, TAGLN, TWSG1, COL15A1, XBP1, MXRA5, ACTG2, HLA-DQA1, COTL1, F2R, AOC1, CA2, TEAD1, RAC2, CCL5, CD3D, F3, COL6A3, TUBA1A, ACKR3, PDZK1IP1, MKI67, TM4SF1, PDLIM1, SORT1, ADH5, A2M, GPR183, WDR1, CTTN, RPS20, RPLP1, HCFC1R1, ANGPTL2, RERGL, CLEC11A, INSR, CSRP1, CCL11, TNFSF10, FHL1, RPL23A, CD53, DSC2, EDNRA, MUC12, PDLIM3, ADAMTS1, VWF, RPL36, ARL4C, SERPINH1, APOE, RPL30, ARHGAP29, ASS1, CCDC80, C1QA, HSPH1, SKAP1, FBLIM1, GPR171, AKNA, CAMK2N1, CYBRD1, ELF3, JCHAIN, ADAMDEC1, NET1, PEAK1, TNC, GUCY1B1, FHL2, PHLDB2, GLIPR1, LMO7, SERPINB6, KDM6B, RPS28, RPS18, FYB1, TIMP2, RUNX3, MYL6, DERL3, MMP2, NR2F6, SERPINF1, RPL13, EMB, ARHGAP42, BGN, NEXN, COX7A1, FRZB, CYTIP, PRSS3, CCND1, MS4A12, DOK2, PCDH18, CLEC14A, LAPTM4A, CD27, SRI, SSR4, GNLY, EVA1B, NFIC, ACTA2, CLEC2D, GMFG, AREG, C11orf96, SEC11C, GZMM, MYO1B, MISP, CD99, LCP2, FABP1, LYZ, SPATS2L, CDA, CTSW, DDAH2, SLAMF7, RPL23, SORBS2, COL4A2, EPS8, STOM, CRIM1, GPA33, GREM1, C1QB, PERP, NABP1, NFIB, LMOD1, NFIA, BCL11B, CD37, RGS16, GZMH, KRT20, EFEMP1, CYBB, SLC44A4, RPL13A, PDLIM5, CENPF, CCL4L2, RPL34, HLA-DPA1, COL4A1, NBL1, CSRP2, RPS11, P2RY10, CD7, TFPI, PTTG1IP, HLA-DQA2, PHLDA3, CLU, C5AR1, MFGE8, CD84, DOCK2, LTBP1, VCAM1, FAM107B, TCF4, PLS1, FBXO32, SOCS1, RBFOX2, KRT17, CAVIN3, MXRA8, RGCC, TIGIT, UACA, S100A9, APOD, FILIP1, EGFL7, S100A10, THBS2, LAPTM5, NNMT, LCK, TNS1, TCEAL4, PDLIM4, MDK, MYH11, ELN, CALD1, RPL38, CFD, CD83, PCOLCE, APLP2, RPL11, TIMP1, CLTB, TNFAIP3, IL10RA, TMEM158, PLS3, MAL2, SLC9A3, COL6A2, ADAMTS4, CD3E, DEFA5, KLRB1, BCL2A1, CCL13, CDC42BPA, COL8A1, SLPI, RBPMS, LUM, RPL31, IFITM3, SRGN, S100A11, RPS19, CAV2, NCKAP1L, CTHRC1, TYROBP, TRIM31, COL1A1, KRT19, MCAM, C1QC, LRP1, RCAN2, SFRP4, BMPR2, LRRC32, RPLP2, TNFRSF18, LGALS3, EVI2B, IRF4, LMO4, RAB13, GSN, COL12A1, DUSP2, BCAM, ACKR1, CTLA4, MMP3, EDN1, TP53I3, SPARC, HSD17B2
Column: mmc4.xlsx-deg_0_585_0_05-symbol

Paper: PMC13495355
